Source: Rummagene, which extracts columns of genes from supplementary tables. Genes are given as human symbols even where the study used another organism, and not in the table's order.

Genes (68): KLHL42 JAZF1 RND3 C2CD4A KCNQ1 AP3S2 GCKR FITM2 SLC30A8 FTO TLE1 PROX1 PEPD GRK5 GLIS3 GCK WFS1 ADAMTS9 GRB14 HMGA2 PTPRD PRC1 GCC1 TP53INP1 RASGRP1 TCF7L2 BCL11A CDKN2B PSMD6 DGKB DUSP9 HMG20A SPRY2 KCNJ11 PPARG ZMIZ1 ARAP1 KLF14 SGCG ANKRD55 CILP2 HHEX SRR IRS1 SDHAF4 MTNR1B ZFAND6 ZBED3 TLE4 THADA DUSP8 HNF1B HNF1A ANK1 CDC123 ZFAND3 ADCY5 VPS26A UBE2E2 ST6GAL1 TSPAN8 RBMS1 CDKAL1 BCAR1 NOTCH2 KCNK16 CCND2 LAMA1
Column: NIHMS1503535-supplement-1.docx-0-Supplementary_Table_1_Association_results_for_71_previously_identified_type_2_diabetes_SNPs_in_the_Black_Women_s_Health_Study_2
Caption: We included 71 index SNPs (**Supplementary Table 1**)

Genes (10): JAZF1 SLC30A8 DUSP9 DGKB ANKRD55 TP53INP1 KCNK16 KCNQ1 GCKR TCF7L2
Column: nihms-1503535.nxml--Locus
Caption: **Table 4**  Type 2 diabetes GWAS index SNPs with P<0.05 in the Black Women’s Health StudyBWHSGCKRANKRD55KCNK16DGKBJAZF1TP53INP1SLC30A8TCF7L2KCNQ1DUSP9

Genes (5): GLIS3 PROX1 TCF7L2 ANKRD55 HMGA2
Column: nihms-1503535.nxml--Unnamed_0
Caption: **Table 4**  Type 2 diabetes GWAS index SNPs with P<0.05 in the Black Women’s Health StudyBWHSGCKRANKRD55KCNK16DGKBJAZF1TP53INP1SLC30A8TCF7L2KCNQ1DUSP9

Paper: PMC6202164
